Paper: PMC9170821 (part 3 of 4)
Gene lists read by software from the paper's tables and supplementary files (Rummagene). Names were converted to human gene symbols, whatever the organism studied; row order is not kept.

Column: JCMM-26-3183-s001.xlsx-Mic_DAPI_ERG_VaDadj_vs_NC-Gene
Caption: microglia; Macro, macrophage. All data are mean ± SEM. See also Figures S4 and **S5**  Tab S5  Click here for additional data file
Genes (693): RASSF2 CD14 IFI44L INPP5D NOTCH2 RYBP HNRNPDL MEF2A KLHL6 ENO4 ALPK3 UBE2D3 MERTK METTL21A TBC1D14 HLA-C WDR70 HMOX1 SRGAP1 RTTN SOD1 PLXND1 GK SPRED1 IL21R LITAF SLC2A3 RALGPS2 SNCA BMPR2 CD55 CPED1 SPON1 UST AKR1B1 ADGRG6 NFIA SHISAL2A LRP4 KIF16B CFLAR VKORC1L1 MT-ND2 ST3GAL1 MAT2A ANOS1 NRXN3 ALOX15B MAN1A1 HP1BP3 ANK2 ENGASE SQSTM1 DNAJA1 PLAC8 STXBP3 ADAMTS19 LRIG1 DUSP16 VAPA NHSL1 FAM110B CELF2 RPS2 TCF12 PACSIN2 SLC7A7 MANBA SLC26A3 MKNK2 CST3 EEF1A1 PGS1 DPYD GKAP1 CWF19L2 HERPUD1 TANK MT-ND3 KCNMB1 DENND2B MRPS6 PPID RABGAP1L PTPRJ PCDH9 PRNP CHST11 SPTLC2 FRMD5 PDE4D UGCG BHLHE41 TOP1 PTPRG NFIL3 KLHL24 PARP4 CREBRF OGFRL1 BRWD3 HSPA1A H2AC6 C3 EML4 ARRDC2 RAB11A TMEM131L MT-ND1 PALD1 GAB1 ABHD3 SRGAP3 NR4A2 H2BC18 SERPINB9 INO80D ZC3HAV1 CEMIP2 HTRA1 SLC38A2 FUT8 ZNF331 RPS18 CREM SERPINH1 SF1 AZIN1 XPO1 ELOVL5 SELENOP LINGO1 CNTNAP2 MT-CO3 BANP CSTPP1 RPL10 APP IRF2BP2 ENTPD1 S100Z PRKACB GPR155 MCTP1 NAIP MCUB PAPOLA CD74 RPS15 ELMO1 LHFPL2 CCNH SERF2 NEK6 XAF1 ITGAV ST13 HSPA6 HCLS1 PPP6R2 DEK PLXNC1 CX3CR1 SESN3 IER5 ATP8B4 BCL2L1 STAT1 ARHGAP17 SEC14L1 UBC CRIM1 CCT4 P4HA1 BCAS2 ABCC4 TRPM2 NIPBL PEAK1 CC2D2B ADAMTS17 APBB1IP LMO2 HSP90AB1 HSPE1-MOB4 IGF1R TCP1 RANBP3 R3HDM2 MX2 CACYBP KHDRBS1 PTCHD4 DNAJB6 CLEC1A CTNNB1 CDK14 NUDT9 ANKS1B ELF2 ITGAL UBXN2B NAMPT FCGR2A BACH1 CGAS HIKESHI HNRNPA3 AFF1 PAQR3 MS4A14 TXNIP CTSZ SUGT1 CECR2 MAN2A1 MLKL OXR1 RPLP1 CCNG2 GATM ST7 P2RY12 DNMT3A HSP90AA1 MCF2L OTULIN KCNQ3 RPL11 MS4A6A ALPK1 DNAJB1 TENT4B LYVE1 CERK BAZ2A ZFAND2A ABR MBOAT7 CTNNA3 CALCOCO2 ZNRF2 EYA2 PTPRN2 NFKBIA IKZF1 ZBTB1 ESRRG B2M AHSA1 ADAP2 ST6GALNAC3 TIAM1 RPS16 EPB41L3 GALNT10 SESN1 RAB10 FYB1 MTCH1 PKDCC FMN1 LAMA2 YBX3 ZBTB16 TF ARHGAP25 SLC22A23 HSPA4 IKZF2 GLS ARHGAP6 FKBP5 GRID2 MBNL2 SLC24A2 MORF4L2 MRC1 TNRC18 RIPK2 RORA GLUL LRRK1 CXCR4 DPH6 MT-CYB NKRF H2BC5 UBE2D2 MSR1 SPATA6 MAMDC2 XYLT1 PRUNE2 ARHGAP22 HNRNPU CAMK1D ELF1 TRIM26 RPS25 OPRM1 HNRNPA2B1 EPB41L2 CCT5 RNF220 SYAP1 CLK1 CHORDC1 SH3BP5 RANBP2 KCNIP1 FNDC3A DGKD ACER3 TGFBR1 MB21D2 FTH1 CEACAM1 SHMT1 RPL29 PAPOLG SYNDIG1 IPCEF1 DLEU7 DHTKD1 GNA13 ACSL1 THRB FBXO34 EPSTI1 PRDM1 PTPRD REL SAT1 RPS14 HSPA1B CSGALNACT1 HIF1A WBP1L ARAP1 GPR183 ASAH1 LCP2 CD163 NFAT5 AOPEP NUFIP2 PIK3CD ADAM10 JUND LPCAT2 DDX5 EDEM1 ARRB2 STARD13 SERINC5 CASP1 KANSL1 CHPT1 MYOF CHD1 CREG1 SKIC8 MORC3 ABHD12 CSMD1 SMURF1 PPP1R15A KIF26B HLA-DPA1 CYP27A1 FCGR1A JAK1 PRKCH NIBAN1 HIBCH BIN2 LGMN NOS1AP KIRREL3 SMCHD1 PLAT H2BC11 LPCAT1 SPTLC3 SH3RF3 SAMHD1 PLCG2 NSD1 KYNU MALT1 FOXP2 EDIL3 FCGBP TTYH3 RAB20 TPT1 MGAT4A RPL13 TMEM51 TLE3 CYFIP1 ETV5 NCK2 NEK10 TRIM66 JDP2 PLPP1 CERS6 SIPA1L1 SERPINE1 HIVEP3 NAA16 STX8 IL17RA GPNMB NBPF14 BMP2K RPS3 NCF1 CLIC2 JAK2 TMEM243 NCAM2 ATP1B3 SP140 KANSL1L MAP4K4 SDCBP HERC4 NKAIN2 EIF5 UBE2B COPA FBXL14 TBC1D12 CTTNBP2 ATP6V0A1 WIPI1 MX1 BNIP3L B4GALT1 SCARB2 ZNF609 PRKCA TTLL7 TMEM163 ANKUB1 ARHGAP15 IL1RAPL1 TENT5A RASSF8 SPP1 NUBPL FAM13A DIPK1A MAP3K8 ARRDC3 ZFPM2 RGS16 PDE3B HSPA4L MT-ND4L BAG3 RPS19 DNAJA4 HSPE1 CMTM7 TLN2 SEMA4D MXD1 SGK1 FOSL2 DUSP10 CSF3R TACC1 TMEM156 DUSP1 KLHL2 GLDN MCU ATP2C1 MFSD1 PLAUR PDE4DIP EPHB2 ATP6V1C1 RASGEF1C ITSN1 RAPGEF1 CPAMD8 HK2 PLP1 ZHX2 TNFRSF1B MED12L CACUL1 RPL3 MAGI2 ANAPC16 RPL8 IQGAP2 RPL6 PFKFB3 HIVEP2 SHOC1 PNRC1 TCEAL9 DHRS3 NFE2L2 EIF4G3 FKBP4 MGAT1 SNX1 DDX60 PER1 POU2F2 SAMD9L POLB MT-CO2 HBP1 IRS2 GRB2 NAF1 C1QB NLGN4Y LPAR1 RUNX3 ATP13A3 SRSF7 NFKB1 GPBP1 CPM HSPD1 DENND3 GNAS MRPL18 TRIM5 TAMALIN ARHGAP20 HRH1 A2M C5AR1 CD69 FXR1 PPP2R2B ANKMY1 PARP8 BLTP1 TRA2B SSBP2 OGA SNX9 FAM168A HSPA9 TNS3 FTL SCFD2 GPM6B SLC2A5 ITGA6 ADGRG1 AZIN2 ZFP36L1 SMS NUDC INPP4B DDX60L TMEM65 TGFA MTHFD1L RPS9 PDCD4 SNAP23 BTG1 ZDHHC21 NUCB1 ESYT2 TSC22D3 RTN1 NOP58 STIP1 GPHRB PIK3AP1 SPATS2L ZCCHC2 RNF213 THEMIS2 TBC1D8 IFI44 C17orf67 SNX3 STAT3 HSPB1 PCSK5 PDE8A TBC1D2B CABLES1 ID2 YTHDC1 GCNT2 USPL1 MT-ND4 JAZF1 AMPD2 SLCO2B1 BTG2 PABPC1 MYO1F CTSH ATP5F1B SLC39A11 KCNK13 HSPH1 TSHZ1 CYRIA C9orf72 ASCC3 LCP1 SETD5 MSN MIB1 ZFAND5 FAR2 CHD9 GPRIN3 AFF4 SKI TMEM176B PARP14 PLSCR1 PIK3IP1 RPL19 YPEL3 ZNF608 PRDM11 NAA50 VRK2 FAU VEGFA RBFOX1 HSPA8 PTGES3 PCNX2 PPP1CB B3GNT5 CCNL1 CCT3 DLGAP2 AHCTF1 FCHO2 TFRC BCL2L11 KATNAL2 CSF1R EIF1 DYSF SHTN1 KIF2A USP36 STAT6 GAREM1 RHOQ RPL18 UBB SOCS6 ST6GAL1 TGFBI RASGEF1B SARAF INPP4A P4HA2 TMEM144 PARVG PLD1 SLC7A5 RPL7A NCAM1 ZNF706 ERGIC1 CEBPD ARHGAP26 RANGAP1 ULK4 RNF144B NTM SMIM35 FSCN1 KCNIP4 ARHGAP5 MECP2 ELL2 ERC2

Column: JCMM-26-3183-s001.xlsx-Oligo_DAPI_ERG_VaDadj_vs_NC-Gene
Caption: microglia; Macro, macrophage. All data are mean ± SEM. See also Figures S4 and **S5**  Tab S5  Click here for additional data file
Genes (546): AFMID SMARCA2 PHC2 NR4A1 CRYBG3 PPP6R3 ELAPOR2 RORA KCTD8 RASGRF2 SLC25A48 ETV6 GTF2H2C MIB1 PDZD2 HIBCH ANAPC16 RPS19 SIAH2 NAALADL2 BHLHE41 TCEAL9 TUBA1B ASAP1 CD63 RPL11 PMVK FGFR1 UBL3 RANGAP1 SETD5 CYREN FRK DNAJC1 TOP1 KIF19 MEF2A SNX3 FHIT MEIS2 HSPB1 SFMBT2 ARHGEF12 OPALIN PTN MAP2K4 RAD51B IL17RB CSRNP3 RPL13 JUNB EIF1 PRR5L ZDHHC9 PI16 TMEM87A ARHGAP12 EFCAB7 RPS2 MAPK10 MBP BCL6 YWHAQ TMBIM6 MAGEC3 ACTG1 ENO4 MT-ND5 SPATA22 NEGR1 ABCA6 GPBP1 IGF1R MT-ND4 PLEKHH1 DYNLRB1 ATF3 ITGB3BP HEY2 RUVBL2 UBB ATG4B ADAM19 YARS1 CPEB4 MT-CO2 AGPAT4 PRDX1 HSPA1B STK39 PTPN13 ZNF83 SLC7A5 CAMK2N1 LINGO1 ARHGAP24 SLC38A2 SNX9 LPGAT1 SORL1 PSAP RELN SLC26A3 MTCH1 LRRTM4 SELENOW ARHGAP5 GTF2H2 MRPS6 WHRN PTMA CCT5 TECPR2 PDXK ITPK1 SKIC8 SAMD4B GLDN RPL8 UBE2D3 PREX1 EEF2 SOS1 CCT6A RAB30 PLAAT3 ZFAND5 MT-CYB UTP23 BOK HYDIN MT-ND2 KIF1A FXR1 CNTNAP2 UBR2 RORB DYRK1A P4HA1 NAA16 AK5 TLE4 SVIP CARS1 EIF4G2 STIP1 GREB1L UBC ANKUB1 DNAJA4 LSAMP NALCN P4HA2 HNRNPF SRRM2 PNISR RYR2 TRA2B ZNF106 PRKCA ABTB2 CERS6 PPFIBP2 ZBTB38 SPATA6 PALM2AKAP2 GRIA3 RPS15 CALM1 SNCA LRRN1 SRGAP2 ANP32A MT-ND4L TPT1 TTLL11 HSP90AA1 FAM13C HNRNPA2B1 RAB21 CHORDC1 GRM7 MYH11 PLA2G4C NEK3 EML1 SQSTM1 ZNF24 HSP90AB1 NRXN3 TSC22D2 SNAP23 YWHAG PTGES3 PBX1 EIF4A2 ITPRID2 CWF19L2 CDKL1 AZIN1 CBR1 MCU USPL1 RRAGD ATP2C1 RHOBTB3 OTUD7A SERF2 PPP1R15A LPAR1 OR7C1 PLCL1 RPL3 KLF6 RPSA KAT6A TAF7 CRYAB PLOD3 IL6ST ST13 HSPA9 SPATS2L RPS23 CPNE2 FTH1 PIGH PRKD1 CCDC200 LCORL YPEL3 RPLP1 FGFR2 LRRC63 POLR2F APLP2 PABPC1 RPL30 OSBPL1A IQCJ-SCHIP1 MORC3 DEPTOR RASA3 LHFPL2 OGA SHROOM4 RACK1 RPL19 ST3GAL1 PLCXD1 MTMR7 GLUL NOP58 MOBP SCD5 AHSA1 ZNF281 SUGT1 CNTNAP4 MFSD6 TMEFF2 XXYLT1 SCD FSTL5 REEP1 TPPP SOD1 EEIG1 XYLT1 PPP2R2B TENT4B NAMPT CAST CCNI ARRDC3 DDX6 NDE1 ANKRD12 EEPD1 JUND INPP4B USP9X PDE4DIP DNAJB6 TF SLC3A2 XPO1 AFF3 HSPA4 RPS27A SERPINH1 DDIT4 CCDC88A KCNIP4 ZFYVE16 LRP4 ABCA9 MBOAT2 SIRT2 SLC13A3 FAM124A SLC22A15 ZNF189 COPA SLC6A1 APLP1 ZFP36L2 OLR1 DHFR KALRN JUN ABHD3 MACROD2 DYNLL1 DPP10 DNAJB2 CCT3 WAC PFKFB3 MT-ND1 CNDP1 RHOQ CHD1 RPS9 NDRG2 QDPR HS3ST5 KIF5B PCGF5 FMO5 TRIO C17orf67 ACTB HIVEP2 CD9 TXNRD1 ZNF609 TBCD PROX1 HNRNPA3 UBQLN1 GRID2 SLC27A1 DOCK3 COL4A5 DNAJA1 ACTN2 ARHGAP15 TRIM2 KHDRBS1 UBE2B SNX19 HSPA4L MIDN EIF5 MAP1A SLC24A2 ATF4 BNIP3L GXYLT2 KANSL1L RASGEF1B CRYL1 PLEKHG1 HECW2 CSNK1A1 ENOX2 H2AC6 PDS5B PPP2CB PRMT2 OSBPL8 NKAIN2 ASNS NUPR1 DCAF5 ALKBH5 DNAJB1 RPL37A PRKN BAG3 ELAVL3 CTNND2 HNRNPU SEMA6A MXD1 TARS1 ZKSCAN1 TCF25 NKX6-2 CLU ZBTB16 LRMDA CELF2 MID1IP1 YY1 ADAM17 MKNK2 UNC5C JDP2 TCF12 CNTN2 PLPP1 PDE4D MORF4L2 FKBP4 SLIT2 SAT1 TMPRSS5 LAMA2 PEBP1 B4GALT5 STAT3 RBFOX1 CAMK2D SLAIN1 MAGI1 RPL32 TMSB4X CORO1C CUEDC1 DLC1 PDS5A GNAS BTG2 SLC5A11 GIPC2 CDH11 IKZF2 CCT4 MT-CO3 HSPA8 RALGDS EIF2S2 PPM1K RUNX2 ARRB1 ZFP36 AGMO CREBRF TTLL7 PMP22 FNDC3B RAPGEF5 DPH6 TRIM26 SPRED1 KIAA1755 TANC1 SARAF FTL ELF2 KCNAB1 PLCG2 ELL2 CKB PPID HSPH1 ARSI PDE1C CERCAM IRS2 USP32 DDX5 IRF2BP2 MT-ND3 FBXO11 MT-CO1 ADAM9 RNF220 NDFIP1 NTM RPL18 ABHD17B ATP11A SORBS1 GAPDH TUBA1A HSPA6 MYO5A CCDC59 APOLD1 TMEM135 CDKN1C MT-ATP6 TCP1 APOE SUN2 CACYBP LANCL1 CLK1 HSPD1 ZFAND2A REPS2 HTATIP2 NUFIP2 PGK1 KATNIP FOS COL18A1 BIN1 TAOK3 SLC7A14 DPYD CDKN1B TUBB4A H3-3B GADD45B CTNNA3 ARID5B RPL7 HSPA1A FTCDNL1 RPL13A PDE1A MAPT PAPOLA NUDC ELOVL5 PIM3 MEIS1 MRPL18 RALY ZCCHC2 GRAMD2B HSPE1-MOB4 NAV2 DAAM2 LRRTM3 PCBP1 EEF1A1 NUDT9 RPLP0 NT5DC1 HMGB1 MORF4L1 PMP2 SPP1 RPL10 RAPGEF1 RPL28 SLC11A1 MAT2A SHMT1 PLPP3 LGR5

Column: JCMM-26-3183-s001.xlsx-Neu_DAPI_ERG_VaDadj_vs_NC-Gene
Caption: microglia; Macro, macrophage. All data are mean ± SEM. See also Figures S4 and **S5**  Tab S5  Click here for additional data file
Genes (926): KIF19 VCAN GALNT13 CHRM3 ATP2C1 MSR1 GUCY1B1 FTL RORA ADD3 ZNF423 TJP1 IRAK3 NFIB AAK1 TIMP3 ITSN2 TENM4 USP24 MITF SMOC1 GABRA2 NAALADL2 SMURF1 FMO5 CREG2 CACNA1A ADAM12 GPSM2 IMMP2L GRAMD1C VIPR2 TSPYL1 UST PTPRC MEGF10 IL1RAPL1 EBF4 SH3GL3 REV3L CPT1A PSAT1 KIAA1755 MS4A6A GNG7 LUZP2 PTPRN SULF2 KLHL22 SOS1 DOCK2 RAPGEF5 GLUL ARHGAP10 SOX2 PLP1 SPATA6 GRM7 NLGN3 GPRC5B NUFIP2 ANKRD30BL NAMPT HS3ST4 PARD3B CBFB NRXN3 DNM2 RTN1 UBE2D3 CST3 GALNT10 TNKS ERBB3 SLC44A1 DKK3 ARMH3 CHST11 PID1 ZNF608 ACACB GRIK4 SRRM4 ROBO2 ENC1 CACNB2 EDIL3 NSD1 EPHA6 MTMR3 ELFN2 HERC1 TRIM9 CALCRL ALDH1L1 PYGO1 GABRG2 KCNJ10 SPTLC2 MMP17 LRRN1 CMYA5 NKAIN3 RASGEF1B REEP5 NAP1L1 CCDC50 RASGRF2 ZCCHC24 PKM IL17RA KAZN OTUD7B BAALC ARHGAP42 PIAS1 MT-ND1 CUEDC1 PRNP MT-ND3 KIF26B RNF150 PDE7B MT-ND2 ZNF385B RNF11 ADGRL2 BEX1 PON2 HIPK2 ATG4C EPHA4 SYT1 MTSS2 FOXN2 GABRB2 DNER PRKCA MT-CO1 SPRY4 GLS NELL2 DDR1 MYH14 AK5 PTN NRCAM MARCKS SIPA1L3 GNA13 TMEM196 CD86 COPA YWHAH ARID1A G3BP2 SLC7A14 UGGT2 TIAM1 SIPA1L1 CMIP NAV2 CLIP2 PRTG ARHGAP15 PPP1R15A MKLN1 TMEM156 NAPB SCN3B CNTNAP3B CLU GABRA4 PDGFRA RAPGEF2 TMEM130 WDFY2 CELF2 SOX6 MAN1A1 KCNQ1 ZNRF2 SYT4 MEF2C EPB41L2 FERMT1 DECR1 CELF4 MXI1 WSCD1 SEMA5A ZNF652 CLEC16A CAPN2 PXK CALM3 FZD3 AASS ACAP3 EGFR CAMK2N1 CALM1 ALK STMN1 RHBDL3 GDA TANC1 RTN3 TRAK1 SNAP25 MAPK1 KCNIP1 TAFA5 PHLDB1 SHC2 TTYH1 CC2D2A ETV1 ASTN2 SERINC1 YWHAG AMZ1 CSMD2 THBS2 TEK ZBTB20 DPF3 MAP1A FBXL7 NXN PPP3CA NTN4 CRB1 SLC1A1 BCAN EPB41L3 EVI5L ABHD2 STX7 BASP1 XYLT1 PALLD PSD2 NAV1 PLPP4 TRIP11 NEFL PLD5 RNF111 ASAH1 DNAJB2 ADAM28 PDS5B POGZ YWHAB PARD3 COL20A1 TMEM144 FAIM2 C8orf34 TLE2 ZEB1 HPCAL4 SAMD4A FAM184B ST6GAL2 TSPYL2 ATP10B CREM SORL1 TNS1 CHKA ZFPM2 HDAC4 H2AC6 MANBA ABTB2 ARFGEF1 CREB3L1 WFDC1 GLCCI1 DCC SNX10 SLC6A15 NDFIP1 LAMA4 DNAJB6 TSC22D4 SOX4 CRISPLD2 FBXO31 PDZRN4 UPF3A SYT17 ELOVL5 PHLPP1 NLGN4X SRGN AUTS2 MTURN UGT8 DACH2 SYNPO2 RBMX ITGB8 EPC1 SSBP2 SLC24A3 SYN2 BCL6 IFI44L FOXP2 NCDN PARP14 PRKAG2 SERPINI1 SNTG1 TUBA1B NOVA1 PRRX1 MAP4K5 MMP16 CSPG4 SH3D19 SCN9A CTXND1 NLGN1 ADGRL3 ARHGAP25 TMCC3 HIP1 HSPA6 CDH19 STMN2 PABPC1 SRSF6 TENM3 SERINC5 ANKUB1 PAK3 HSP90AA1 TPT1 NCAM1 MSN FADS2 SCAF8 MT-CO3 EPN2 PLEKHH2 EEF2K OGFRL1 ZNF483 CPQ GBF1 OPCML EIF4A2 FMN1 NOS1 NECAB1 LIMD1 DLGAP2 PLPP3 CCNH TMEM132C HSPH1 RDX MT-ND4 TMEM132D PHACTR4 KCNQ5 HOOK1 KCNIP4 GRID2 BMP7 LIMA1 PACSIN2 ATP6V1B2 GSG1L HMGCLL1 SPOCK1 BPTF TRAF4 GRIN1 PHACTR3 YWHAZ LHFPL3 SAMHD1 CCSER2 DAAM1 SGCD NPY1R KLHL5 MAML2 APP COL4A3 CHORDC1 ASAP1 MPZL1 OPHN1 PELI2 CDKL5 PDE3B MKRN3 FIGN SHC3 SHROOM4 MBNL2 ESYT2 RAPGEF1 SLC24A2 MTUS2 BNC2 CACNG5 SUCLG2 DNMT3A LRP1 HSPA1B CERS4 MTCH1 CSPG5 CHD7 DNAJB1 XKR6 SRPK2 TULP4 TBC1D12 ATP1A2 PDE4B TUBB NTM FLI1 TSPYL4 RHOBTB3 UGCG PARP8 PDZD2 PCLO NCAM2 GRK3 STK32A FRMPD4 PRKCB ARHGAP6 SCD5 IGF2BP2 NRG2 HIP1R ADAMTS6 NTNG1 HSPD1 SMAD2 FGF12 PLLP TOMM20 SLC1A2 LRRC4C RTKN SRGAP3 SGK1 CHN1 FARS2 CDH10 ETV5 BTBD7 MEGF11 DPYD SKAP2 PJA2 PDE1A PRKG2 ANKIB1 SEMA6A HDAC8 SESN3 CAP2 NCOR2 MAN2A1 RTN4 TNS2 VRK2 CNTN3 NXPE3 DYNC1I1 COL11A1 QKI COL4A4 SDC3 RGCC ATAT1 COBL DSCAML1 ADIPOR2 TACC1 PCDH9 CTNNA3 POU2F2 KCNC2 MERTK LDLRAD3 AJAP1 APCDD1 MYT1 P2RY12 ABL1 HS6ST2 KCNIP3 PLAAT1 DIRAS2 EFNA5 MT3 MT-CYB EML4 ADARB2 NRGN MYO16 VSTM2B ZMYND8 CERS6 RFX7 PHYHIP BEST3 UCHL1 LRRK2 ASIC4 ATAD2B PKD2 DLC1 PARD6G IKZF2 RYR3 KAT2B TNR OSBPL1A SMARCC1 GNAS LIFR OSBPL3 LRP4 ATP13A3 OLFM2 TNFRSF1B CD74 IL1RAP CYRIA HSPB1 AEBP2 SEZ6L AGAP1 GLRA3 SLC6A1 KCNT2 TENM2 PITPNC1 GATAD2B HNRNPU RXRA SCFD2 MT-ATP6 CALY GRIA1 LPAR1 HIBCH GPR37L1 SMAD3 ITGAV ABHD12 CDH8 RAB3IP NKD1 CSMD1 PEBP1 CRTAC1 RBM47 P2RX7 HSPA4L SPRED1 HTRA1 PCSK1N SPRED2 INO80D VSNL1 COL9A2 SNCA NPTX1 PGM2L1 CDH20 ATP13A4 TRIM62 CA10 CNOT4 DOCK9 CHST8 SORCS3 ARHGAP26 ATP1B1 P4HA1 FUT8 CERCAM SOX13 SPSB4 MT-CO2 CACNG4 PHYHIPL PROM1 CDH13 RPL13 A2M RUNX2 FRRS1L EPB41L4A GRID1 HIF3A RAB10 PRUNE2 ASIC1 CDHR3 NPTN ZHX2 SLC17A7 FRMD4A ARHGAP31 SLAIN1 FCGR2A PBRM1 SIRT2 RASGEF1C TMX4 TAFA1 APBA2 MIDN CASTOR2 HFM1 RBM33 ELAVL2 CBLN2 PIK3AP1 APOD SYNE2 PPM1B MACF1 NME9 STARD13 DNM1 COL16A1 ACER3 PHC2 SEM1 BCAS1 PTPRZ1 KDM4B SOX8 BRINP3 CAMK2D CADM1 GOLIM4 ACTR3 CDK5R1 BBS2 LINGO1 ITM2B BCL2L14 BLM CHST3 AFAP1L2 TACC2 CSMD3 MAP1B SCN1A SLC35F1 CASK NTN1 SARAF STX8 PLD1 PCDH15 DSEL PTCH1 TPCN2 DIP2C ANKRD55 ZMYM4 RFTN2 APBB2 KIAA0319 MAP3K1 CACNA1B GPM6B TUBB4A PSEN1 NFATC3 EMID1 DAPK1 NCKAP5 POU3F3 GRAMD1B SPC25 PTGES3 USP54 DSCAM ILDR2 PEG10 DNM3 TMSB4X MYCBP2 TCF7L2 SNAP23 PDLIM5 FYN MGLL SYNPR FA2H WWOX RIN3 PHF3 SOX10 SRGAP2B SOX5 MTCL2 FARP2 MMD2 OLFM3 FAR1 TRIB2 RNF144B AGO3 ABCC8 KLF15 HCN1 PHLDA1 PTPRJ KIF13A SULT4A1 CAMKMT PADI2 UNC5D ZBTB16 BAG3 SLC4A10 STK33 LIMCH1 FAM149A PDXDC1 HCLS1 PHF21B EPHA7 GABBR2 EHMT1 GRAMD2B ARL15 ZHX3 CDC14B ZC4H2 GPATCH8 GRIN2A PCDH11Y CDK6 PRR16 ACYP2 TET1 TNK2 PPP6R2 CECR2 NDRG4 SAT1 MAPKAP1 COL9A1 GARNL3 MYO10 OLIG2 CTNNA1 C3orf70 ZFHX4 TAGLN3 BICRAL NEU4 NLGN4Y CRADD C1QL1 ASCL1 GFRA1 ADAMTS17 KIZ ZDHHC14 MAST3 PSAP IDS NINL RYR2 SUSD5 NXPH1 HSPA1A NEDD4L R3HDM2 TBC1D2B COMMD10 BCR CTNNA2 BCHE NSF ZSWIM6 ZNF521 DCLK1 WWP2 NACC2 SFPQ USP47 EP300 ARAP2 JAK2 INTU TNS3 CD82 MPPED2 CHST9 APOE KCND2 IGSF9B KANK1 ABHD3 THBS4 FAXDC2 UBE2D2 CABLES1 SMARCA2 ENO2 CDYL CRACDL SDK1 PDSS2 ZNF462 GRIA4 SERINC3 ZMIZ1 ELL2 RCBTB1 SNX22 PTPRR RAMP1 LRRTM4 FXR1 ARHGEF4 NPAS3 ACSL1 OLIG1 GAS7 CREB5 STK32B NAP1L3 GPR17 ZFHX2 GNAQ TMEM163 CUX2 XPO1 MTSS1 CTSB CHD6 ATRNL1 DPP6 SOCS6 SLC8A3 REL IGSF21 GRM1 FGFR1 SSX2IP NKTR RASAL2 DOCK1 ARHGEF6 SLC2A5 KCNH8 THADA SPRYD3 BHLHE41 SYN1 AMPH BRD10 APPL2 UTY PLCE1 KLHL6 ASCC3 AOPEP PREPL HERC2 TBC1D14 ALCAM UBC RIN2 POU6F2 ADGRB1 IFNGR2 TMT1A NUDT3 CAMK2A KLF12 TCF12 CACNA1E PREX2 SLC25A13 RNF149 PLPPR1 ADGRG1 CHL1 C10orf90 CPED1 FSTL5 NKAIN4 PLSCR4 SASH1 ZBTB7C MROH9 OXR1 HERC4 DGKG NEDD4 UVRAG HSP90AB1 RAB6B PNMA2 GALNT18 ST8SIA1 GABRA1 GNA12 CARMIL1

Column: JCMM-26-3183-s001.xlsx-Macro_DAPI_ERG_VaDadj_vs_NC-Gene
Caption: microglia; Macro, macrophage. All data are mean ± SEM. See also Figures S4 and **S5**  Tab S5  Click here for additional data file
Genes (279): SLCO2B1 MAP7 MYO9B ARMH3 TIAM1 GNLY TNFRSF1B KCNIP1 DNAJA4 DDX5 SPRED1 RASGEF1B ANK2 H2AC6 ARHGEF1 CACYBP RNF220 RPL28 CX3CR1 CEMIP2 JAZF1 RPL13 CYFIP1 MTHFD1L SERPINH1 CACNA1D ACSL1 PER1 ZNF148 CHD9 HSPE1-MOB4 KCNQ3 EHMT1 SERF2 RHOQ PCDH9 NCALD HSP90AB1 SUMF1 SIPA1L3 ARID5B SLC26A3 BTBD9 PARP8 NAMPT ST6GAL1 MXI1 PNRC1 PREX1 CCNH FOXP1 BTN3A2 LINGO1 EDIL3 STK10 DUSP2 NTM CNOT6L SCFD2 ANKMY1 SNAP23 PLP1 NKAIN2 LHFPL2 SLC39A11 PPP1R2 SLC38A2 GAREM1 AOPEP CADM2 DLG2 ARRDC5 SUCLG2 CERCAM PTPRD ABHD3 TJP1 RPLP0 CEP112 FKBP4 SNTB1 SGK1 RPL11 RNF144B BBS9 SH3RF3 RPS19 CYRIA MYO1F PTGES3 PRR14L AHSA1 CDK19 LEPROTL1 TCP1 STX8 TET1 NFATC2 PLCL1 MRPL18 SLC44A1 ELOVL5 SMAP2 WDFY2 RPS3 AP3B1 SARAF RBFOX1 RPS2 SLC24A2 SMYD3 GLDN SPTLC2 LRBA SH2D3C MT-CO2 PPP1R16B HSPH1 NRXN3 PDSS2 TRAPPC9 RGS3 NPAS3 SH3BGRL PDCD4 PCCA CXCR4 LMF1 RPL18 TRA2B RTTN UBE2B TXNIP NABP1 RASSF8 PRUNE2 PCNX1 CHORDC1 MAGI1 PALD1 HIP1 MT-CO3 ATP8B4 HIVEP3 IL1RAPL1 AGAP1 TGFBR1 MT-ND3 PTGDR HSPA6 NLRC3 LRRK1 PGK1 ERN1 SYNDIG1 TAF7 ERICH1 MT-CYB BCL2L1 RGS9 FTL DIS3L2 OXR1 P2RY12 SHLD2 RPS16 TMEM117 SAMHD1 CTNNA3 LPCAT2 DNAJB6 HSPD1 MAP4 FMNL3 RPLP1 CACNA1A SOCS6 RNF213 SHTN1 PRKCA ABCC4 RRAS2 NSD1 PPP2R2B C3 PPP6R2 CD226 ANKS1B TTC28 DNAJA1 SP100 SPOCK1 CAMK4 SESN3 HSPB1 NAIP DST TTLL7 PDE3B TLN2 BAG3 RBM6 TBC1D12 SPOCK3 PRKN TNRC18 DNM3 NAV3 SAMSN1 MCF2L ACTR3 RPTOR ST13 BMPR2 RAP1GAP2 FRMD5 ASCC3 KAZN TPT1 FBXL17 MYO5A SLC2A5 SOD1 HLA-B PAPOLA VRK2 DSCAM ZFYVE28 ITFG1 BCL9L DNM2 ZNF609 NCAM1 NCAM2 CHSY3 INO80D SRGAP3 KIAA1671 SAMD12 PLEC SPATA6 LPAR1 OSBPL1A TANC1 TBCK COMMD10 FNDC3B LY86 ST18 LEF1 RASGEF1C DNMT1 SETX ADGRB3 PPP2R5C DOCK3 CPQ MAGI2 ME1 ITGAL NCKAP5 BTG1 TMEM144 RASSF1 FAM168A TNFAIP3 ARHGAP22 MT-ND4 NAA50 SLC38A1 MACF1 APBB1IP DPYSL2 RPS4Y1 CAMK1D DLEU7 FYN SLC25A13 SMCHD1

Column: JCMM-26-3183-s001.xlsx-Astro_DAPI_ERG_VaDadj_vs_NC-Gene
Caption: microglia; Macro, macrophage. All data are mean ± SEM. See also Figures S4 and **S5**  Tab S5  Click here for additional data file
Genes (1242): FMNL1 DMD WNK1 SSH2 SPIDR FOXP2 PHF21A JAZF1 ANKRD44 MT1E OPHN1 SAT1 TSPAN6 FRMPD3 PIP4K2A SPTAN1 RUBCNL GRIA2 ICA1L ALK CREBZF TRIM2 UBB BCO1 DAPK1 PFKFB2 LITAF LAMA1 SLC12A7 ADHFE1 GPC4 LRMDA PDE3A LPCAT2 HILPDA CP SOS1 KANSL1 NKAIN4 RHOJ PRKCA GRIN2C SLC14A1 CD38 SHTN1 MT-CO3 TNFRSF1B TMEM232 DDAH1 ZFHX2 LGI1 TRPM3 COL4A5 DOCK3 MT-ND2 TTC23 TTN PLPP1 NAV2 CD163 SOX5 ZNF608 CLTCL1 ACSS1 WWTR1 THEMIS2 NRG2 BOC DOCK2 SLC25A37 JAKMIP1 COLEC12 IL6ST DPH6 TOP1 ITGBL1 TENM2 GPM6B STX7 DCLK1 PFKFB3 MFSD1 PCDH17 TENT4B ELOVL5 IL7 MEF2C ADM MAOB TRAF3IP2 THSD7A TMEM135 PLOD2 IFNGR1 GALNT18 DAAM2 CIITA RALGPS1 RORA MYCBP2 RGS9 DYNC2H1 ZNF98 PON2 GNAS ZFPM2 ANOS1 SMOC1 GATAD1 MYO9B DOCK5 RHBDL2 TBC1D22A FGD4 IQCH RGS20 ATP11A HS3ST4 RASGEF1A ITPKB ZFAND3 CACNB2 MYO10 MVB12B FMN2 GAB1 ZC3HAV1 NTNG1 DNER LTBP1 SOAT1 TLR2 NR3C2 PAN3 RTN4 ID3 GNA14 AOAH IGDCC4 RCSD1 DLG2 FHOD3 PFKP GPR161 PITPNC1 HSPA4 RAB31 IRAK3 SYNPO2 ROBO2 FAM13C NTN1 FAM177B KIAA1755 NWD1 DCHS2 RDX MANBA ST6GAL1 PSMG4 TRMT9B SRGAP2B COL19A1 ATG7 ATP8B4 PLPP3 HIF3A TJP1 ZMYM2 HIP1R TTC7A NEBL YAP1 CFAP54 APAF1 PHIP SLC4A7 SH3KBP1 TIMP3 KCNN3 DOCK11 RGL1 COL27A1 CXCR4 REL TGFB2 AHDC1 EPM2A CLK1 XPO1 CCT4 GRAMD2B PDS5A LIFR RICTOR GPBP1 TGFBR2 WWC1 LRCH1 RGS7 APCDD1 KCTD16 SLC39A14 TTYH1 APLNR CAPS2 CADM2 SIPA1L1 ABCA1 SH3BGR SNTG1 FCHSD2 ACACB B3GNT5 SNED1 MAP3K5 NCOA2 SLC22A5 ARHGEF26 RHOBTB2 TDRD3 USP6NL GPM6A NCAM1 MBP PXDN EPB41L2 FZD3 CDH11 PCDH9 CPVL KCNMA1 DOCK7 MACF1 TNS1 RAP1A ANKDD1A RAB11A AKAP13 NUMB SHROOM3 KCNN2 PREX2 RIMKLB SCD5 GALNT15 LAMA4 ARHGEF17 NFIB UNC79 APC2 IGFBP7 PPARD DUSP10 RASGEF1B SLC9A9 MT1X CRACD STK4 RBFOX2 TBCK MIS18BP1 GPR155 NIPBL ERBB4 FARP1 ITGAX AQP1 ARHGAP39 GRIP1 ZEB2 FOXN3 NALCN TMC1 MYRIP ZFHX3 BRINP1 DDX5 LHFPL2 ELL2 FAM227A MGAT4A FADS2 KMT2E DENND1A MGAT1 SPEF2 COL21A1 CAMK2G PARD3B KCNQ3 SBF2 ANTXR1 SOBP HIBCH EPHA5 MYO9A ZC2HC1A PRKCB WIPF1 FIGN HHAT SANBR PCDH7 CUX1 FGFR2 SMAD9 STK39 SYNGAP1 TBC1D2B TANC2 BAALC SNCAIP HFM1 STK32A SLC8A1 BBOX1 SETD5 LAT2 PSD2 SLC1A3 NOL4 PPP1R1C PTPRE PPARGC1A SOX9 PAM MYLK DPYSL3 PLCE1 USH1C PDE8A SERPINE1 STK33 HS6ST3 CNTFR SLC7A2 NRBP2 CNKSR2 RB1 DISC1 FGFR3 BCR PRKCH CTSS NKAIN2 TET2 PDGFRB CDK14 PPP1R9A ARAP2 HPSE2 SARAF OSBPL3 CC2D2A FGD6 DYRK1A ZBTB7C PHACTR3 LCAT GABBR1 KIF3A AFF1 P2RY14 FRMD4A ITM2C PARVG MS4A6A DGKG PDLIM5 LRRC4C PIAS1 PRXL2A SNX7 CDK19 BMPR1B NFIX KAZN RUFY3 STIP1 WDR27 ARMCX4 MGAT5 KANK1 CACNA1C RNF19A CTTNBP2 MT-CYB STAG1 CEP78 RANBP3L ARID4B FGD2 PAMR1 MAST4 CELF2 MPPED2 PDS5B HOMER2 PLEKHA5 MT1M ARRB2 INPP5D MEGF10 ADCY8 CHST9 UPP2 CHST15 RNF182 PAPLN SRGN EYA1 NTRK2 FAM149A RFX4 GRID1 SGCD ANKRD10 JUNB SCGB2B2 GEM CAMK2D CCNY AQP4 CYTH1 VCAN AHNAK ANAPC16 FUT9 AP1S2 DOCK8 PLCG1 CYRIA TNFAIP8 GAN SRPX FAM171A1 PACS1 ZSWIM5 ANO5 CALCRL OSMR ATP13A5 ETV6 NEO1 HEPACAM PLCL2 ETNPPL PARP6 CACNA2D1 PPP6R3 UBE2B FBXL7 SLC4A4 TRPC1 IRAG1 RHBDF2 SLC22A15 UBE2E2 FRMD6 CD86 PDE7B PLCB1 GAB2 DYNC1I1 NCKAP1 CYRIB ANKRD11 SPARCL1 ALDH1A1 SDK1 NFAT5 PTPRZ1 PARP8 NPNT ANKS1A TBXAS1 CHST11 CHD7 AHCYL1 SLC39A12 C5orf63 PTPN4 KCND3 BIRC6 FMN1 KALRN TNR PSD3 BHLHE40 HSDL2 OTUD7B TUB CDH20 TMEM38A SSPN SRGAP2 RASD1 PC LRRC27 ST6GAL2 ACOT11 PDK4 CYFIP1 WNK2 FLI1 FKBP4 SPATA6 RGS1 GRB2 KIAA1549L IKZF1 GLI3 KLHL23 NSD3 PREX1 REV3L ARRDC4 PRKCQ OSBPL11 CPNE8 PTH1R SYCP2 CASK PTBP3 PAAF1 PLCB4 ZNRF3 LGR4 MBNL1 SFMBT2 IGSF11 PPP2R3A ACO2 KBTBD11 SLC1A2 NALF1 LSAMP MT-ND3 KIAA1958 EFHC2 RBM47 COP1 HCLS1 MCC SRPX2 B2M HMGCLL1 CCDC7 MAP3K8 ATF6 PEBP4 SORT1 NAA11 DNAJB6 SOX6 CCDC190 CDHR3 HSPH1 OTUD7A LRP6 RIN3 SMARCA2 PCDH15 RPS19 RORB CLYBL TMEM132B WDR49 HSPE1-MOB4 BMP2K ADGRA3 TGFBR1 ZNF462 MDFIC MTSS1 FTH1 PRDM5 PLCG2 LGMN STXBP5L CD74 RASA1 CLASP1 ANGPT1 SNX29 ABCC9 DYNC2I1 LCP1 LRP1B ZNF704 GREB1 EPHA6 KMT2C KIAA1671 AGFG2 CMTM6 STUM MT-CO2 CA8 GYG2 ADRA1A CNTN1 SLCO1C1 CSRP1 LDLRAD4 WASF3 LIX1 SYTL4 RGMA SPON1 GLUD1 ARHGAP10 DPYSL2 KCNJ10 EPB41L3 MSN ATP1A2 SGMS1 SEMA6A FAM135B MIB1 RHOQ MMD2 EPHB1 SMAP2 WDFY4 CCDC148 GALNT3 PSMA1 CPLANE1 MAP7 UVRAG NAALADL2 CLASP2 HNRNPU DNAJB1 HERPUD1 CMYA5 ENTREP2 JDP2 POU3F2 CHL1 ASPH IQGAP2 CLEC7A CDH4 CAMK2B KIT DOCK4 KCND2 ATP2B2 COPA PICALM EEF1B2 MT-ND1 SYT6 MAPK10 SERPINI2 PHYHIPL FRMD4B RUNX1 NMD3 JAM2 CTSB ASAH1 CSF1R DCLK2 LYN PUM2 TMEM108 NRCAM COL16A1 IL10RA ARMC2 BBS2 BMP7 THRB GRK3 CFLAR ZFP36L1 REPS1 ARMH1 ADCY2 SH3RF3 HMBOX1 HLA-DPB1 RAVER2 TEX9 GAREM1 CDC42EP4 ZFHX4 DPP6 CHST3 TACC1 PDE3B STON2 APC NFIA GRK4 TET3 MEF2A MAGI2 MERTK F3 C19orf18 CYP4F3 PTPRC GALNT2 TGFBR3 MFHAS1 ACSS3 GRAMD1C CRB1 NRG3 BCAT1 RNF144B MT-ATP6 STPG2 STOX1 PSAP C8orf34 ENTPD1 RPS6KA3 HSPA6 TRIM14 TOB1 UBE2D3 CACHD1 KSR2 WAC PURG BASP1 OSBPL1A HEPH MRPL18 ST7 CAB39L HERC4 PGCKA1 FRS2 PAG1 PLSCR4 EFEMP1 DLC1 CACNA2D3 AGT KREMEN1 PRRX1 GABRB1 MED12L ARHGAP15 TBC1D32 HSPD1 KCTD1 SLCO2B1 NTM ELF1 EFHC1 DOCK10 PADI2 FNIP2 FBXL18 GMPR METTL15 SORL1 RASL12 C2orf72 ASTN1 SPP1 RNF13 FRMPD2 FAT3 LAMA2 ZFAND2A MICALL2 FNDC3A PRSS23 ANKRD36C RIMS1 ASTN2 APBB1IP LHFPL6 FGF1 ANKFN1 ZNF444 MCF2L FGGY ZDHHC15 WASHC4 SLC11A1 ZMAT1 GPC5 IL18 UBC KYNU ADCY1 SLITRK5 DENND2B DNAI4 SKIL ZHX3 SPDYE3 MARK3 CD44 ITGB4 TM6SF1 ARHGEF4 ATP13A3 NCAN TMSB4X RFX3 SDC3 LRRC1 NCK2 GPR75-ASB3 CNTN3 SMOX PBX1 HSPA1B PTPRJ CDH2 EGFR HLA-DPA1 NIPSNAP2 AAK1 MTHFD1L CADPS APBA2 FTL SGIP1 RERGL ALDH7A1 ADD3 SYNDIG1 MT-ND4 TUSC3 NEGR1 RNF149 AHI1 CEBPD FSTL1 KIF1B TRIO NAMPT GLIS3 WFS1 GINS3 RETREG1 PRKAG2 INO80D TRIM38 TNC HDAC9 CASP1 CD109 CEP112 ARHGAP42 FXR1 PTGES3 SLC16A9 P4HA1 TRIM66 HNF4G ARSG SH3TC1 ADGRV1 AASDH ABHD3 RHOBTB3 KYAT1 DIP2B IKZF2 SKAP2 DTNA HSP90AA1 SPEG DZIP1 STARD13 SORBS1 PITPNM2 FYN DSCAM ANKRD28 DIAPH2 ALDH1L1 GEMIN8 MRC1 CFAP96 MASP1 GJA1 SCP2 MAML3 SLC41A2 SLC39A11 LPIN1 EFCAB6 ARHGAP24 KLHL6 TLE1 LMO3 TMEM243 BCKDHB TNIK NFASC CCDC14 SFXN5 NCAM2 CABCOCO1 TMEM132E CPED1 BAIAP3 AP3B2 ZNF638 PAPPA CPAMD8 TRPS1 DZIP3 SAMSN1 NADK2 CAMTA1 SH3YL1 PYGB RPL13 RNF180 AK3 FNBP1 SLC13A3 PNPLA7 H3-3B GUCY1A1 SEMA3D MSR1 ZNF248 CEP170 ZNF423 TTC21A SLC6A1 CACYBP WDR11 TGFA ADAMTS9 SYK TPT1 PKIA DLGAP1 SLC38A1 SPAG1 CHD1 ZNF117 CCDC80 TPCN1 PLCH1 ECM2 PLEKHA6 ADAM28 PPFIA1 HSPA1A SWAP70 PPP2R2B RYR3 TCF7L2 FCGR2A HES1 TBC1D5 BRINP3 PRR16 FKBP5 BICC1 SLC2A13 VMP1 FOXG1 ZIC1 ABCC4 AK4 TRIM9 CIBAR1 HIF1A C1orf21 LRIG1 CMTM7 PKN2 GNA13 UPF3A ECHDC2 RASAL2 ARHGAP22 FREM1 AKR1B1 ELN SORCS3 MALRD1 HCN1 ZNF827 HSP90AB1 GLS MEIS2 GRIK2 ABLIM1 OSGIN2 ATF7IP ZNF521 PHKG1 TOX PIK3R5 B3GALT5 CABIN1 NAV3 RARB CYP46A1 SEC14L1 LRP12 SNCA C1RL SESTD1 KLF12 CAPZB CCDC3 ARNT2 FAM171B CHORDC1 ID4 ARID1B WDR59 SLC9C2 RHOB IGFBP5 GRIA3 GPC6 IQCK PTPN20 RPLP1 ITSN2 DPYD AKAP6 GPRIN3 KCNA2 COL5A3 PPFIA2 ATP13A4 PRKG1 TENT2 LRRC8A SLC35F1 IDH2 AMZ2 NPHP1 BBX AR MOK MAPK4 CTNND2 ID2 ADCY7 MGAT4C CSRNP3 SNAP23 PDE4DIP FYB1 GOLGA8B MTSS2 BRINP2 ATM APOE FBXO11 FLRT2 ARHGAP26 PPP1R15A DENND3 NKAIN3 WDR17 SMIM8 CMIP ITPR2 TCF12 SPTBN1 INTU CFAP70 CRB2 CORO2B SERPINH1 RNF130 SDCBP KNOP1 USP15 UGCG NUFIP2 SLC26A3 TBL1XR1 EMID1 PTP4A2 CTNNA2 IL33 MAP4K4 NEDD4L NRXN1 FEZ1 ITGA7 MAN2A1 CAPN2 ITGA6 CCDC85A TCF7L1 ARHGEF6 DPP10 DNAH7 MAP1LC3B2 FOXP1 NPAS2 TET1 IER5 NPAS3 MSI1 ANGPTL4 FMNL3 MAT2A TMEM164 ACSL1 DRC11 FRYL SYT14 DGKB HNRNPA2B1 KCNJ3 ARL15 TPST1 HSPB1 EFR3B DST SRGAP2C EML6 NME7 DNAJA1 ITM2B TSHZ2 PPP4R4 LINGO1 PCLO MAN1C1 PALD1 LMNTD1 PHKA1 CMKLR1 CCND3 CTSZ SOX2 METTL21A P2RY1 PABPC1 COL11A1 FAM184A STXBP5 VPS13C RAPGEF3 GNG7 RAPGEF1 CYP4F12 NFATC2 NCOA3 DDR1 TAOK3 ATP2C1 IRAG2 LRRC3B B4GALT1 HEPN1 MAMLD1 RUNX2 SIDT1 ARHGAP6 SEMA3A CPE NAV1 SLC24A4 LRRTM4 MBNL2 SRGAP1 SCAF11 CCDC191 PRTFDC1 NTRK3 FGF2 GFAP CRYL1 PLXNA2 PARD3 PRKAA2 ADAMTSL3 EDNRB ELMO1 RAB1A SAFB2 B3GLCT IL3RA ADGRB3 DKK3 ADCYAP1R1 PELI1 CAB39 NR2F1 ZNF532 HSPA4L CTBP2 RUNX1T1 EEIG2 IL11RA TNS2 ABI3BP BNC2 FAM13A SDC4 UBXN2B GALNT13 PLXDC2 BCAR3 CCNH COL4A2 KDM4C ADGRL3 ACSBG1 BAG3 BTG1 WLS AHCYL2 GABRA2 DCAKD PLCXD3 ATP9A ELF2 ERLEC1 TSC22D4 FN1 NHSL1 CRISPLD1 JAKMIP2 MOXD1 AGL ABHD17C SUSD6 ENTREP1 SAMD11 PLXNA4
